Source: Rummagene, which extracts columns of genes from supplementary tables. Genes are given as human symbols even where the study used another organism, and not in the table's order.

Genes (100): ADARB1, ADGRB2, ADGRB3, AKAP10, AKT3, ANAPC4, AOPEP, APOA5, APOE, ARB2A, BLTP3A, BMAL1, BPTF, BSN, C4orf33, CACNB2, CENPA, COL7A1, DCC, DPEP1, ERBB3, ESR1, EXD2, FGFR4, FOXP2, GPR84, GRIA1, GRK4, ID4, ILDR2, INA, IP6K1, JADE2, KCNG2, KLF12, KLF7, KNTC1, L3MBTL3, LIME1, MAD1L1, MAML3, MAN1A2, MAPKAP1, MAPRE3, MDGA2, MIER3, MIPOL1, MKRN1, MLLT10, MTF1, MUC4, NCK1, NEBL, NPTN, NRXN1, NUCB2, OPN3, PACRG, PBRM1, PHF2, PLEKHA5, POU3F3, PRAG1, PRR16, RBM6, RERE, ROBO2, RYR2, SBNO1, SCAI, SEMA3F, SFMBT1, SLC39A8, SLC45A4, SLC52A1, SNAP91, SND1, SORCS3, SOX2, SOX7, SP4, SP5, SPAST, SPEG, STPG2, STX1B, TCF23, TCF4, TCP11, TENM2, TNKS, TRAIP, UBE3D, WBP2NL, WSCD2, ZKSCAN2, ZNF423, ZNF568, ZPBP, ZWILCH
Column: media-2.xlsx-ST2-Unnamed_6
Caption: total of 566,959 study participants. Demographic characteristics for the supplementary sample are presented in **Supplementary Table 1**

Genes (83): ADGRB3, AK5, AKAP10, AKT3, ANAPC4, APOA5, APOE, ARB2A, ARL5B, BLTP3A, BMAL1, BPTF, BSN, C4orf33, CACNB2, CALN1, CNTN3, COL7A1, DEFB136, DPEP1, ESR1, EXD2, FBXL19, FOXP2, GPR84, GRIA1, ID4, ILDR2, INA, IP6K1, JADE2, KCNG2, KLF7, KMT5A, KNTC1, L3MBTL3, MAD1L1, MAML3, MAPRE3, MDGA2, MIER3, MKRN1, MLLT10, MSANTD1, NOP14, NRXN1, PBRM1, PBX3, PHETA2, PHF2, POU3F3, PRR16, PRR20A, RBM6, ROBO2, RYR2, SCAI, SLC39A8, SLC45A4, SLC52A1, SNAP91, SND1, SORCS3, SOX2, SP4, SP5, SPAST, SPEG, TAFA1, TBC1D21, TCF4, TENM2, TMEM182, TNKS, TRAIP, UBE3D, WNT2B, XKR6, ZBTB46, ZGPAT, ZKSCAN2, ZNF568, ZPBP
Column: media-2.xlsx-ST3-Unnamed_6
Caption: total of 566,959 study participants. Demographic characteristics for the supplementary sample are presented in **Supplementary Table 1**

Genes (39): ADD1, ADGRB3, AK5, AKT3, ANAPC4, APOE, BLTP3A, CHMP1A, COL7A1, DEFB136, DPYSL5, FBXL19, FOXP2, ILDR2, INA, ITIH1, JADE2, MAD1L1, MAML3, MAPKAP1, METTL21A, MKRN1, MLLT10, NRXN1, PHETA2, PHF2, RILPL2, ROBO2, RYR2, SLC39A8, SLC45A4, SND1, SORCS3, SPAST, TCF4, TNKS, TRAIP, UBE3D, ZNF568
Column: media-2.xlsx-ST5-Unnamed_2
Caption: total of 566,959 study participants. Demographic characteristics for the supplementary sample are presented in **Supplementary Table 1**

Genes (59): ADGRB3, AK5, AKAP10, AKT3, ANAPC4, APOA5, APOE, ARB2A, BLTP3A, CALN1, CNTN3, COL7A1, DEFB136, EXD2, FBXL19, FOXP2, INA, JADE2, KCNG2, KLF7, KMT5A, L3MBTL3, MAD1L1, MAML3, MAPRE3, MDGA2, MKRN1, MLLT10, NOP14, NRXN1, PBRM1, PBX3, PHETA2, PHF2, POU3F3, PRR16, PRR20A, ROBO2, RYR2, SLC39A8, SLC45A4, SNAP91, SND1, SORCS3, SP4, SP5, SPAST, SPEG, TAFA1, TBC1D21, TCF4, TENM2, TNKS, TRAIP, WNT2B, XKR6, ZGPAT, ZKSCAN2, ZNF568
Column: media-2.xlsx-ST5-Unnamed_12
Caption: total of 566,959 study participants. Demographic characteristics for the supplementary sample are presented in **Supplementary Table 1**

Genes (74): ADARB1, ADGRB3, AKAP10, ANAPC4, ANKS1A, AOPEP, APEH, APOA5, APOE, ARB2A, BAZ2B, BCKDK, BLTP3A, BPTF, CACNB2, CCND1, CD14, CNTNAP2, COL7A1, DCC, DPEP1, DPH6, EPHA7, ESR1, EXD2, FGFR4, FOXP2, GRIA1, ILDR2, IP6K1, JADE2, L3MBTL3, MAD1L1, MAML3, MAPKAP1, MDGA2, METTL21A, MIER3, MIPOL1, MKRN1, MLLT10, MON1A, MSRA, MTF1, MYRF, NUCB2, OPN3, PBRM1, PHF2, PLEKHA5, PRAG1, RGS12, ROBO2, RYR2, SAMD8, SBNO1, SEMA3F, SLC24A2, SLC39A8, SLC45A4, SLC52A1, SNAP91, SND1, SORCS3, SP4, SPAST, TCF4, TENM2, TRAIP, UBE3D, WBP2NL, ZBTB46, ZKSCAN2, ZPBP
Column: media-2.xlsx-ST6-Unnamed_6
Caption: total of 566,959 study participants. Demographic characteristics for the supplementary sample are presented in **Supplementary Table 1**

Genes (61): ADGRB3, AEBP2, AK5, ANAPC4, AOPEP, APOE, BAZ2B, BLTP3A, BPTF, C4orf33, CACNB2, CALN1, CAMKV, COL7A1, DEFB134, DPEP1, EPHA7, ESR1, EXD2, FBXL19, FOXP2, GRIA1, GRK4, ILDR2, IP6K1, KCNG2, L3MBTL3, MAD1L1, MAML3, MAPKAP1, MAPRE3, MDGA2, METTL21A, MIER3, MKRN1, MLLT10, MON1A, MSANTD1, NFIB, PBRM1, PHF2, POU3F3, RYR2, SAMD8, SBNO1, SLC24A2, SLC39A8, SLC45A4, SLC52A1, SNAP91, SND1, SORCS3, SOX2, TCF4, TENM2, TMEM182, TRAIP, UBE3D, ZBTB46, ZGPAT, ZPBP
Column: media-2.xlsx-ST7-Unnamed_6
Caption: total of 566,959 study participants. Demographic characteristics for the supplementary sample are presented in **Supplementary Table 1**

Genes (188): ABHD1, ADAM15, AGBL5, AKAP10, AKT3, ALDH1A2, AMIGO3, AMT, APEH, APOC1, APOE, ARB2A, ARHGAP15, ARL5B, ARPC5L, ATP5MK, AUTS2, BCKDK, BLK, BLTP3A, BMAL1, BPTF, BSCL2, BSN, C17orf58, CACNB2, CALN1, CAMKV, CCDC17, CDHR4, CDK2AP1, CENPA, CGREF1, CLCF1, CLOCK, CPNE7, CPSF6, CTDSP2, CTNNA2, CYP2D6, DAG1, DCAF5, DCC, DEFB134, DEFB136, DIS3L, DOP1A, DPYSL5, DRD2, EEF1AKMT3, EMILIN1, ERBB3, ESR1, EXD2, EYS, FILIP1, FOXP1, FOXP2, FRS3, GLT8D1, GMEB2, GMPPB, GNAT1, GNL3, GOLGA1, GPBP1L1, GPX1, GRK4, GXYLT1, HNRNPUL2, ILDR2, ILRUN, INA, IP6K1, ITIH1, ITIH4, ITPR3, JADE2, KAT8, KHK, KLHL27, KMT5A, L3MBTL3, LAMA2, LAMB2, LIME1, LSAMP, MAD1L1, MAGI2, MAML3, MAP2K1, MAPKAP1, MAPRE3, METTL1, MIER3, MLLT10, MON1A, MPHOSPH9, MSL2, MSRA, MST1, MST1R, MTF1, MTMR9, MTRFR, MUSTN1, NEK4, NICN1, NLRC4, NOP14, NRXN1, NSUN6, NUCB2, OGFOD2, PBRM1, PCGF6, PDCL2, PGM3, PHF2, PINX1, PITPNM2, POU5F2, PPP2R3A, PPP6C, PRKN, PRR16, RAB19, RABEPK, RBM5, RBM6, RERE, RHOA, RILPL2, RNF123, ROBO2, RPL35, RPL4, SAMD8, SCAI, SDK1, SEMA3F, SFMBT1, SLC2A4RG, SLC30A6, SLC35F6, SLC39A8, SLC45A4, SNAP91, SNAPC5, SND1, SNRPC, SNX13, SORCS3, SOX5, SOX7, SPAST, SPCS1, SPEG, STIMATE, STIMATE-MUSTN1, STX4, SULF2, TAF5, TCF20, TCF4, TCTA, TIPIN, TMEM165, TMEM214, TMEM69, TNKS, TRAIP, TSFM, TTC9C, UBA7, UBE3D, UQCC5, VKORC1, XKR6, ZBTB3, ZBTB46, ZGPAT, ZNF420, ZNF568, ZNF585A, ZNF668, ZPBP, ZWILCH
Column: media-2.xlsx-ST15-Supplementary_Table_15_Bonferroni-significant_results_of_MAGMA_gene_based_association_analyses_EA_-_p_2_67e-06_0_05_18702_genes_AA_-_p_2_63e-06_0_05_18976_genes
Caption: total of 566,959 study participants. Demographic characteristics for the supplementary sample are presented in **Supplementary Table 1**

Genes (190): ABHD1, ADAM15, AGBL5, AKAP10, AKT3, ALDH1A2, AMIGO3, AMT, APEH, APOC1, APOE, ARB2A, ARHGAP15, ARL5B, ARPC5L, ATP5MK, AUTS2, BCKDK, BLK, BLTP3A, BMAL1, BPTF, BSCL2, BSN, C17orf58, CACNB2, CALN1, CAMKV, CCDC17, CDHR4, CDK2AP1, CENPA, CGREF1, CLCF1, CLOCK, CPNE7, CPSF6, CTDSP2, CTNNA2, CYP2D6, DAG1, DCAF5, DCC, DEFB134, DEFB136, DIS3L, DOP1A, DPYSL5, DRD2, EEF1AKMT3, EMILIN1, ERBB3, ESR1, EXD2, EYS, FILIP1, FOXP1, FOXP2, FRS3, GLT8D1, GMEB2, GMPPB, GNAT1, GNL3, GOLGA1, GPBP1L1, GPX1, GRK4, GXYLT1, HNRNPUL2, ILDR2, ILRUN, INA, IP6K1, ITIH1, ITIH4, ITPR3, JADE2, KAT8, KHK, KLHL27, KMT5A, L3MBTL3, LAMA2, LAMB2, LIME1, LSAMP, MAD1L1, MAGI2, MAML3, MAP2K1, MAPKAP1, MAPRE3, METTL1, MIER3, MLLT10, MON1A, MPHOSPH9, MSL2, MSRA, MST1, MST1R, MTF1, MTMR9, MTRFR, MUSTN1, NEK4, NICN1, NLRC4, NOP14, NRXN1, NSUN6, NUCB2, OGFOD2, PBRM1, PCGF6, PDCL2, PGM3, PHF2, PINX1, PITPNM2, POU5F2, PPP2R3A, PPP6C, PRAG1, PRICKLE4, PRKN, PRR16, RAB19, RABEPK, RBM5, RBM6, RERE, RHOA, RILPL2, RNF123, ROBO2, RPL35, RPL4, SAMD8, SCAI, SDK1, SEMA3F, SFMBT1, SLC2A4RG, SLC30A6, SLC35F6, SLC39A8, SLC45A4, SNAP91, SNAPC5, SND1, SNRPC, SNX13, SORCS3, SOX5, SOX7, SPAST, SPCS1, SPEG, STIMATE, STIMATE-MUSTN1, STX4, SULF2, TAF5, TCF20, TCF4, TCTA, TIPIN, TMEM165, TMEM214, TMEM69, TNKS, TRAIP, TSFM, TTC9C, UBA7, UBE3D, UQCC5, VKORC1, XKR6, ZBTB3, ZBTB46, ZGPAT, ZNF420, ZNF568, ZNF585A, ZNF668, ZPBP, ZWILCH
Column: media-2.xlsx-ST15-Unnamed_1
Caption: total of 566,959 study participants. Demographic characteristics for the supplementary sample are presented in **Supplementary Table 1**

Genes (14): AIP, ARB2A, CABP4, DEF6, EPHB1, F13A1, GPR152, KIAA0825, LRFN2, MEF2C, PPARD, SCUBE3, TMEM134, ZNF76
Column: media-2.xlsx-ST15-Unnamed_11; media-2.xlsx-ST15-Unnamed_12
Caption: total of 566,959 study participants. Demographic characteristics for the supplementary sample are presented in **Supplementary Table 1**

Genes (56): ADGRB3, AK5, AKAP10, AKT3, ANAPC4, APOA5, APOE, ARB2A, BLTP3A, BMAL1, BPTF, C4orf33, CALN1, CNTN3, DPEP1, ESR1, EXD2, FBXL19, FOXP2, GPR84, GRIA1, ID4, ILDR2, JADE2, KCNG2, L3MBTL3, MAD1L1, MAML3, MAPRE3, MDGA2, MIER3, MKRN1, MLLT10, PBRM1, PHETA2, PHF2, PRR16, PRR20A, ROBO2, RYR2, SLC39A8, SLC45A4, SLC52A1, SND1, SOX2, SP4, SP5, SPAST, SPEG, TAFA1, TBC1D21, TENM2, WNT2B, ZKSCAN2, ZNF568, ZPBP
Column: media-2.xlsx-ST17-Unnamed_6
Caption: total of 566,959 study participants. Demographic characteristics for the supplementary sample are presented in **Supplementary Table 1**

Genes (86): ABCB9, ABHD1, ADGRB3, AK5, AKAP10, AKT3, ANAPC4, APOA5, APOC1, APOE, ARL5B, BLTP3A, BMAL1, BPTF, CACNB2, CALN1, CAMKV, CAPZA1, CDK2AP1, CENPA, CHMP1A, DCAF5, DPEP1, DUSP29, ESR1, EXD2, FBXL19, FOXP2, GATA4, GRIA1, GRK4, ILDR2, ILRUN, INA, JADE2, KCNK3, KLF7, KMT5A, KNTC1, L3MBTL3, MAD1L1, MAML3, MANBA, MAPKAP1, MDGA2, METTL21A, MKRN1, MLLT10, MPHOSPH9, MSANTD1, MST1R, NAGA, NRXN1, PBX3, PCSK7, PHETA2, PHF2, PITPNM2, PPP6C, PRR16, RGS12, ROBO2, RYR2, SEMA3F, SLC39A8, SLC45A4, SLC52A1, SNAP91, SND1, SORCS3, SP4, SPAST, SPECC1, SPEG, STMN3, TCF20, TCF4, TENM2, TRAF3, TRAIP, UBE3D, WNT2B, XKR6, ZBTB46, ZNF568, ZPBP
Column: media-2.xlsx-ST18-Unnamed_16
Caption: total of 566,959 study participants. Demographic characteristics for the supplementary sample are presented in **Supplementary Table 1**

Genes (32): AARS1, ABCB9, ARL6IP4, ATP23, BLTP3A, BSN, CEP170, CHMP1A, CPNE7, DPYSL5, GMPPB, GNL3, GPX1, HSPA5, ITIH3, KHK, KIAA0319L, MAPRE3, MON1A, NASP, NCK1, NEK4, NEK7, OGFOD2, PGM3, PITPNM2, RRP12, SCAI, SLC38A3, SNAP91, UROD, VKORC1
Column: media-2.xlsx-ST19-Unnamed_1; media-2.xlsx-ST19-Unnamed_2
Caption: total of 566,959 study participants. Demographic characteristics for the supplementary sample are presented in **Supplementary Table 1**

Genes (146): ABCB9, ARB2A, ARFRP1, ARL6IP4, ATP23, ATP5MK, BAK1, BAP1, BIRC6, BLTP3A, BSN, C1QL1, C3orf18, CACNA1D, CAMTA2, CCDC62, CD164L2, CGREF1, CLEC18A, CLOCK, CPNE7, CRTC1, CYP2D6, CYP2D7, DEPDC5, DHX8, DPP10, DPY19L4, DPYSL5, DRD2, EEF1AKMT3, EXOSC6, FADS1, FHL3, FOXP2, FUBP1, FYN, GAPVD1, GLT8D1, GLYCTK, GMEB2, GMPPB, GNL3, GPX1, GRIA1, GRK4, GXYLT1, HARS2, HNMT, ILRUN, INA, INCA1, INKA1, INPP5B, IP6K2, IQCK, ITIH4, KAT8, KCNK3, KHK, KMT5A, KNTC1, L3MBTL3, LSAMP, MAPRE3, MICALL2, MINK1, MON1A, MPHOSPH9, MSRA, MST1, MST1R, MTRFR, NAA80, NASP, NCK1, NEK4, NLRC4, NOP14, NRBP1, NT5C2, OGFOD2, OPN3, PACSIN1, PBRM1, PCDHA10, PCDHA13, PCDHA2, PCDHA7, PCDHA9, PDCD11, PGM3, PIP4K2C, PITPNM2, PPM1M, PPP6C, PRR16, RBM6, RILPL1, RNF123, RPS26, RRP12, RWDD2A, SBNO1, SCAI, SDCCAG8, SEMA3F, SF3A3, SFMBT1, SLC2A4RG, SLC30A6, SLC75A1, SMDT1, SNAP91, SNRPC, SPATA33, SPCS1, SPDEF, STIMATE, STMN3, TESK2, TMCO6, TMEM165, TMEM200B, TMEM69, TPD52L2, TRAF3, TSFM, TSPAN31, TTC9C, VCP, VIRMA, VKORC1, VPS26B, VPS9D1, WBP2NL, WWP2, YTHDF2, ZGPAT, ZNF276, ZNF345, ZNF420, ZNF512B, ZNF585A, ZNF585B, ZNF646
Column: media-2.xlsx-ST20-Unnamed_1
Caption: total of 566,959 study participants. Demographic characteristics for the supplementary sample are presented in **Supplementary Table 1**

Genes (305): ABCB9, ABHD1, ACTN1, ADAP1, ADGRF3, ADK, AGBL5, AGO2, AK7, AKAP10, AMIGO3, AMT, AMZ1, AP3M1, APEH, APOC1, APOE, ARIH2, ARL3, ARL6IP4, ARPC5L, ASIC4, ASPNAT, ATP5MK, BAZ2B, BCKDK, BHLHE22, BLK, BLTP3A, BRINP1, BSN, C3orf62, C4orf33, C8orf74, CACNB2, CAMKV, CARD11, CARD19, CCDC33, CCDC62, CCDC71, CDHR4, CDK2AP1, CEACAM19, CELSR3, CENPA, CFAP58, CGREF1, CIB4, CIMIP7, CLIP1, CNTN3, COL17A1, COL20A1, COL7A1, CORO1A, COX19, CPNE7, CREB1, CTNNA2, DAG1, DCAF5, DEFB134, DENND3, DENR, DIAPH3, DNPEP, DOP1A, DPY30, DPYSL5, DRD2, DYNAP, DYTN, EIF2B3, ELFN1, EMILIN1, ERI1, FAM167A, FAM193A, FAM219A, FAM78B, FASTKD2, FBXL4, FGD3, FILIP1, FNDC11, FOXP2, GALNS, GATA4, GLT8D1, GMEB2, GMPPA, GMPPB, GNA12, GNAT1, GNL3, GOLGA1, GOLGA6A, GPR146, GPX1, GRK4, GRM4, GSTO1, HADHA, HADHB, HAUS3, HCAR3, HCN4, HELZ, HELZ2, HIP1R, HMGA1, HNMT, HTT, HYAL1, IBTK, IHO1, ILRUN, IMPDH2, INKA1, INTS1, IP6K1, IP6K3, IPPK, ISLR2, ITIH1, ITIH3, ITIH4, ITPR3, ITPRIP, KAT8, KBTBD8, KHK, KIF2C, KLHDC8B, KLHL32, KNTC1, LAMB2, LCN8, LEMD2, LIME1, LRRC43, LURAP1, MAD1L1, MAML3, MAPRE3, MCTP1, MEMO1, MFHAS1, MGARP, MGST2, MLLT10, MMS22L, MON1A, MPHOSPH9, MRM2, MSANTD1, MST1, MST1R, MTMR9, MTRFR, MUSTN1, MYO3B, NCK1, NCKIPSD, NDUFAF3, NEK4, NELFA, NEO1, NICN1, NICOL1, NISCH, NOP14, NR2F1, NR6A1, NRXN1, NSUN6, NT5DC2, OGFOD2, OTOF, P4HTM, PACSIN1, PARVA, PBRM1, PHF7, PIK3C2G, PITPNC1, PITPNM2, PLK3, POLN, POU5F2, PPDPF, PPM1M, PPP3CA, PPP6C, PRAG1, PREB, PREX1, PRKAR2A, PRKN, PRR16, PRR23D1, PRR23D2, PRR30, PRSS51, PRSS55, PSMD12, PTK6, QARS1, QRICH1, RAB27B, RABEPK, RAD54B, RBM5, RBM6, REC114, RERE, RHOA, RILPL1, RILPL2, RNF123, RNF4, ROBO2, RP1L1, RPS10, RPS10-NUDT3, RRP9, RSRC2, RTEL1, SAMD8, SBNO1, SCAI, SCUBE3, SELENOI, SEMA3F, SEMA3G, SEPTIN3, SFMBT1, SH3BP2, SHISA5, SLC17A9, SLC25A20, SLC2A4RG, SLC35F6, SLC45A4, SLC5A6, SLC71A2, SLF1, SMDT1, SMLR1, SND1, SNRPC, SORCS3, SPCS1, SPDEF, SPEG, SPOPL, SRMS, STAB1, STIMATE, STIMATE-MUSTN1, SUCLG2, TAF5, TBC1D10B, TCF23, TCF4, TCTA, TESK2, TMED2, TMEM182, TMEM184A, TMEM214, TMEM67, TMEM89, TNIP2, TNKS, TNNC1, TRAIP, TSFM, TYW1B, UBA7, UBE2D3, UQCC5, USP19, USP4, VCL, VIRMA, VKORC1, VPS35L, VPS37B, VWC2, WDR38, WDR6, XKR6, XTBD1, ZCCHC8, ZFYVE28, ZNF112, ZNF180, ZNF484, ZNF529, ZNF567, ZNF568, ZNF668, ZNF790
Column: media-2.xlsx-ST21-Unnamed_1; media-2.xlsx-ST21-Unnamed_2
Caption: total of 566,959 study participants. Demographic characteristics for the supplementary sample are presented in **Supplementary Table 1**

Genes (62): ABCB9, ARFRP1, ARL6IP4, ATP5MK, BLTP3A, BPTF, CAMKV, CDK10, CDK2AP1, CFAP119, CGREF1, CHMP1A, CLOCK, CYP2D6, CYP2D7, DPYSL5, EEF1AKMT3, GMPPB, GNL3, GRK4, ILRUN, INA, INKA1, ITIH4, KAT8, KCNK3, KHK, KMT5A, KNTC1, MAPRE3, MLLT10, MON1A, MPHOSPH9, MST1, MST1R, MTRFR, NEK4, NUCB2, OGFOD2, PCDHA9, PITPNM2, PPP6C, RBM5, RBM6, RNF123, RTEL1, SEMA3F, SLC35F6, SLC38A3, SLC45A4, SLC75A1, SND1, SPATA33, SPCS1, STIMATE, TIPIN, TMEM165, VIRMA, ZBTB46, ZNF568, ZNF585A, ZNF646
Column: media-2.xlsx-ST22-Unnamed_3
Caption: total of 566,959 study participants. Demographic characteristics for the supplementary sample are presented in **Supplementary Table 1**

Genes (44): AKAP10, ANAPC4, APOE, ATP5MK, BLTP3A, CAMKV, CDK2AP1, CHMP1A, DPYSL5, FOXP2, GNL3, GRIA1, GRK4, ILRUN, ITIH3, ITIH4, KAT8, KHK, KNTC1, MAD1L1, MAML3, MAPRE3, MPHOSPH9, MST1R, NCK1, NEK4, NOP14, PBRM1, PITPNM2, PPP6C, RBM6, RNF123, RYR2, SCAI, SEMA3F, SLC39A8, SLC45A4, SORCS3, STMN3, TMEM165, TRAF3, TRAIP, VKORC1, ZPBP
Column: media-2.xlsx-ST23-Unnamed_1
Caption: total of 566,959 study participants. Demographic characteristics for the supplementary sample are presented in **Supplementary Table 1**

Genes (23): AARS1, APOE, BLK, CYP2D6, DPEP1, FYN, GNL3, GRIA1, GRK4, HNMT, ITIH3, ITIH4, KCNG2, KCNK3, KHK, MINK1, MST1R, NEK4, NT5C2, PBRM1, RYR2, VCP, VKORC1
Column: media-2.xlsx-ST30-Unnamed_1
Caption: total of 566,959 study participants. Demographic characteristics for the supplementary sample are presented in **Supplementary Table 1**

Paper: PMC10055465
